Paper: PMC8905633
Source: Rummagene, which extracts columns of genes from supplementary tables. Genes are given as human symbols even where the study used another organism, and not in the table's order.

Column: DataSheet1.docx-2-Target; fphar-13-839936.nxml--Target
Caption: Click here for additional data file
Genes (10): APP, EGFR, JUN, MAPK1, MAPK3, MAPK8, PIK3CA, SRC, STAT3, TNF
